Paper: PMC10354537
Source: Rummagene, which extracts columns of genes from supplementary tables. Genes are given as human symbols even where the study used another organism, and not in the table's order.

Column: JEM_20230570_TableS5.xlsx-SKIN-gene_set
Caption: 6 C. We created an enrichment score (the list of genes is provided in **Table S5**)  shows genes selected for tissue imprinting score  Click here for additional data file
Genes (58): IL10RB AHR CDK6 EPAS1 ITGA5 IL7R ATG4B VEGFA ARAP1 IL1R1 GZMB SIGLEC9 EIF3CL NGRN LRP4 LAMA2 ADAM8 RERE IL1RAP ITGAV CD109 NFIL3 JARID2 BCL6 LAT CORO1C NBPF12 RPS4Y1 MRTFA TJP2 IL2RG PPARD CTSL ADM NOTCH2 NDUFV2 IL1RN UTY ARG2 SAMD8 EGLN1 TFPI RARA RASA1 CD274 RRAD NCS1 USP24 PIM2 ARHGEF12 HUWE1 ITGA9 MATR3 CLEC16A LAMA5 TGFBR1 IL10RA MYO1E

Column: JEM_20230570_TableS5.xlsx-LUNG-gene_set
Caption: 6 C. We created an enrichment score (the list of genes is provided in **Table S5**)  shows genes selected for tissue imprinting score  Click here for additional data file
Genes (13): APOE VIPR1 TDRD3 SCGB3A2 SCGB3A1 HYAL2 APOC1 RAMP2 SCGB1A1 MATK RAMP3 TESC CCL18

Column: JEM_20230570_TableS5.xlsx-BLADDER-Bladder
Caption: 6 C. We created an enrichment score (the list of genes is provided in **Table S5**)  shows genes selected for tissue imprinting score  Click here for additional data file
Genes (19): TMEM88 MAP3K8 CCL20 IER3 BIRC3 TRAF6 SESN2 CHD1L PHLDA1 DUSP14 CXCL8 BCL2A1 EGR3 ICAM1 PTPN7 IL13 CD83 PTGS2 CCL2

Column: JEM_20230570_TableS4.xlsx-MC1-gene
Caption: We then isolated each MC’s DEGs signature (**Table S4**)  shows genes selected as signatures for each group of characterized MC populations in human datasets  Click here for additional data file
Genes (14): BCL2A1 PHLDA1 IER3 DUSP14 CXCL8 IL13 MAP3K8 CD83 EGR3 BIRC3 PTGS2 CCL2 ICAM1 PTPN7

Column: JEM_20230570_TableS4.xlsx-MC2-gene
Caption: We then isolated each MC’s DEGs signature (**Table S4**)  shows genes selected as signatures for each group of characterized MC populations in human datasets  Click here for additional data file
Genes (13): TNFSF12 LTC4S GRAP2 LYL1 MAOB TDRD3 APOE APOC1 SLC45A3 SPI1 FBP1 PTPN6 HS3ST1

Column: JEM_20230570_TableS4.xlsx-MC3-gene
Caption: We then isolated each MC’s DEGs signature (**Table S4**)  shows genes selected as signatures for each group of characterized MC populations in human datasets  Click here for additional data file
Genes (13): IRF1 HSPA1B VEGFA IRAK3 AHR UTRN NR4A3 BTG2 CXCR4 KLF2 FKBP5 PNMT NFKB1

Column: JEM_20230570_TableS4.xlsx-MC4-gene
Caption: We then isolated each MC’s DEGs signature (**Table S4**)  shows genes selected as signatures for each group of characterized MC populations in human datasets  Click here for additional data file
Genes (15): ADAM8 RPS4Y1 ARG2 NCS1 GZMB SOCS1 ITGAV IL2RG EGLN1 NFIL3 CTSL IL7R ARID5B NDUFV2 TFPI

Column: JEM_20230570_TableS4.xlsx-MC5-gene
Caption: We then isolated each MC’s DEGs signature (**Table S4**)  shows genes selected as signatures for each group of characterized MC populations in human datasets  Click here for additional data file
Genes (22): CD4 SYVN1 NRP1 GSTM1 CTSG CD99 H3-5 CTSB JAK3 CHP1 SIGLEC14 CD68 TPSD1 RASGEF1B TRA2A CMA1 ALDOA SIGLEC8 MRGPRX2 RNASEK SELPLG GSTM2

Column: JEM_20230570_TableS4.xlsx-MC6-gene
Caption: We then isolated each MC’s DEGs signature (**Table S4**)  shows genes selected as signatures for each group of characterized MC populations in human datasets  Click here for additional data file
Genes (42): EPAS1 EIF3CL ITGA5 ITGA9 RARA NGRN ARHGEF12 ADAM8 LAMA2 USP24 HUWE1 CORO1C ADM CDK6 CD109 SIGLEC9 TGFBR1 RASA1 RERE IL10RA LRP4 AHR CLEC16A UTY PPARD TJP2 IL10RB NOTCH2 MYO1E IL1RN IL1RAP TFPI LAT ARAP1 BCL6 ITGAV IL1R1 MRTFA ATG4B LAMA5 NBPF12 MATR3

Column: JEM_20230570_TableS4.xlsx-MC7-gene
Caption: We then isolated each MC’s DEGs signature (**Table S4**)  shows genes selected as signatures for each group of characterized MC populations in human datasets  Click here for additional data file
Genes (9): CD274 ADM IL7R RARA JARID2 RRAD VEGFA PIM2 SAMD8
